Paper: PMC3822653
Source: Rummagene, which extracts columns of genes from supplementary tables. Genes are given as human symbols even where the study used another organism, and not in the table's order.

Column: jcmm0017-0531.pdf-2-Genes
Genes (12): HDAC5 HDAC8 HDAC2 HDAC11 HDAC4 HDAC3 HDAC7 GAPDH HDAC6 HDAC1 HDAC10 HDAC9
